Paper: PMC11667219
Source: Rummagene, which extracts columns of genes from supplementary tables. Genes are given as human symbols even where the study used another organism, and not in the table's order.

Column: CAM4-13-e70509-s001.docx-0-ABCC5
Genes (49): ARB2A, FAF1, FMR1, GATC, ALDH1A1, ACSS2, DHFR, CFH, FAF2, GRPEL1, ANKRD36, FAM168A, BAZ2B, ARFGAP2, CD164, CAPRIN1, EHD1, HERC3, EPHA4, DPY19L1, GLRX3, ASAP3, BZW1, CARHSP1, ABR, GNE, GOLT1B, EXOC3, GOLGA3, CPSF3, AP1B1, GDAP2, EIF3A, CC2D1B, GLCE, ARHGEF11, DNM2, GSTO1, ERC1, CAPZA2, GPR108, EYA3, DDX60, TSLIG3A, CDK5RAP1, ATP2B4, DCUN1D4, DNMT1, EIF5A

Column: CAM4-13-e70509-s001.docx-0-HIBADH
Genes (49): RAB3GAP1, SBF2, R3HDM2, RBM15, NCOA3, LACTB2, RPS6KA4, ITGA2, MAD1L1, RNF185, PLXND1, NNMT, RNF149, PDE4D, RASSF3, NUP107, PRKCI, KDM5A, RPS4X, RALB, IGF1R, PDGFRA, RPS24, MYO19, RPS6KB1, PACS2, PITPNC1, JDP2, POLD4, BPNT2, PPP6R2, RALY, NUP85, NPC2, NUMA1, MTDH, LRPPRC, PRCC, H2AC6, MMS19, ITPR2, RAB31, MAPK6, MAP1B, SAV1, NDUFV1, PAM, PAG1, PLIN3

Column: CAM4-13-e70509-s001.docx-0-SERPINB1
Genes (34): SLC35C1, SMURF2, UQCRH, TATDN1, TRIP10, SLC25A43, SIPA1L3, SNRPB2, SRP54, SPAST, TRIM2, TRPM7, USP46, ZDHHC4, TPD52, TNS3, TIAM1, NSD3, SLC16A3, ZNF121, TRAM1, SNX30, WARS2, TP53I3, TM7SF3, USP36, SGTA, SMARCA4, TNFRSF21, STUB1, NHERF1, TGM2, WIPI1, TIA1
